Source: Rummagene, which extracts columns of genes from supplementary tables. Genes are given as human symbols even where the study used another organism, and not in the table's order.

Genes (11): APOE, BDNF, CHRNA4, COMT, DRD4, HTR4, IGF2, MAOA, SLC5A7, SLC6A3, SNAP25
Column: v1.xml-Table_1-Gene

Paper: PMC4884175
